Gene lists read by software from the paper's tables and supplementary files (Rummagene). Names were converted to human gene symbols, whatever the organism studied; row order is not kept.

Genes (11): SIRT1 INSIG1 RPS6KB1 INS PTPN1 PTEN IGF1 SLC2A4 UCP2 IRS1 FOXA2
Column: biomolecules-12-00208.nxml--Target_Genes

Paper: PMC8961590
